Source: Rummagene, which extracts columns of genes from supplementary tables. Genes are given as human symbols even where the study used another organism, and not in the table's order.

Genes (139): NOL12, TLR10, DPH3, SNRNP27, DAAM2, HTATIP2, PIGF, LRP3, RBBP5, AP3M1, CX3CR1, ECHDC3, ASB6, H2BC21, HSP90AB1, OSER1, SP100, KBTBD11, DMXL1, ITPR1, PTPRJ, VSIG4, UTP14C, THAP2, ZFC3H1, PER1, TEFM, RAB10, SAP30, USP15, DDX5, CEPT1, RER1, TRMT13, MKNK2, CIRBP, FUZ, CCT5, FGD4, CIAO2B, RNF20, JTB, AHSA1, ORM2, LRRC8C, TMEM79, NDUFB3, TBC1D20, PLIN5, ZNF512, NUP214, AMPH, CHMP4B, YIPF5, SLC36A4, PNPLA2, CCDC88C, NEU1, MED31, TTC9C, ATG2A, TXNL4B, ALDH2, CITED4, C1orf21, TEP1, KHNYN, KHDC4, ACBD6, STYXL1, DTD1, MTRF1L, FANCD2, PDZD11, C9orf72, CXorf65, CTDSP2, WIPF1, HSPA6, KLF9, RIPK1, AIP, MIER1, RSRP1, PTGES3, HSPA4, HACD4, SSU72, OMA1, SANBR, TMED4, CLEC2D, CTSC, TBCK, GRB10, RNF145, BCKDK, HSPH1, MAOA, RBM3, SLC6A6, P2RX7, TMX2, GNS, SYAP1, SDC4, MRPS5, THBS1, ZBTB16, ATXN3, ACTA2, SNRNP48, TIGAR, SZRD1, KLHL6, TRAF3IP3, ERGIC1, CYB561D1, MRPL33, PAPOLA, GRK6, C2orf42, CNIH4, SLC8B1, DDIAS, ACSL5, DCLRE1C, SOD1, CCT3, CACYBP, TRAPPC2, ZNF784, CRNKL1, FKBP4, IFNAR1, KMT5B, PNPLA1, TRMT1L, ORM1
Column: JCMM-26-1896-s001.doc-2-Gene_symbol
Caption: = 75 or both hypothermic and febrile (n = 18) are shown in Table **S1**  Supplementary Material  Click here for additional data file

Paper: PMC8980902
